Paper: PMC12821713
Source: Rummagene, which extracts columns of genes from supplementary tables. Genes are given as human symbols even where the study used another organism, and not in the table's order.

Column: medsci-14-00046.nxml-Table_3-Actionable_Mutations
Genes (7): ALK BRCA2 CDK4 MET NF1 NTRK1 PTEN
